Source: Rummagene, which extracts columns of genes from supplementary tables. Genes are given as human symbols even where the study used another organism, and not in the table's order.

Genes (10): GAPDH MTMR3 CP JUND YWHAZ CLDN1 AKAP12 FKBP1A LAMB3 LSM4
Column: 4283673.f1.docx-0-Antibody
Caption: Supplementary Figure S1 online: hierarchical clustering diagram of differences in pancreatic cancer. The horizontal axis represents the sample name, total 28 samples named from GSM1202262 to GSM1202279 and from GSM1202282 to GSM1202291. The right ordinate axis represents the clustering condition of genes; the upper horizontal axis represents the clustering situation of the sample. 28 samples can be grouped into three clusters through hierarchical clustering, that is, the pancreatic cancer with prestimulated PSCs, pancreatic cancer with naïve PSCs, and prestimulated PSCs, respectively. Supplementary Figure S2 online: functional enrichment analysis of transcription factors (TFs). The transcription factors (TFs) enrichment analysis for 221 DEGs was shown. The TFs for coexpressed DEGs were mainly involved in HSF1, PLAU, ATF1, EGF1, and ZFG161. Supplementary Figure S3 online: the results of two-dimensional principal component analysis of the top 15 DEGs. The results of principal component analysis showed that the sample can be divided into three groups by the top 15 DEGs, pancreatic cancer with prestimulated PSCs, pancreatic cancer with naïve PSCs, and prestimulated PSCs, respectively. Supplementary Figure S4 online: PPI Network of 221 DEGs. The lines represent the protein-protein interaction relationships corresponding to the genes. Supplementary Table S1 online: the antibodies and conditions used in this study  Click here for additional data file

Genes (14): SAR1B LAMB3 PRKAR1A CLDN1 S100Z ZBTB33 LSM4 KLRC3 YWHAZ STYX AKAP12 CP MTMR3 JUND
Column: BMRI2018-4283673.nxml--Gene
Caption: The top 15 DEGs with the minimum significant P value genes were listed in **Table 1**  The top 15 DEGs with the minimum significant P value genesLSM4MTMR3KLRC3CLDN1AKAP12SAR1BYWHAZZBTB33STYXJUNDLOC101929368///FKBP1AS100ZCPLAMB3PRKAR1A

Paper: PMC6241336
